Gene lists read by software from the paper's tables and supplementary files (Rummagene). Names were converted to human gene symbols, whatever the organism studied; row order is not kept.

Genes (18): AURKB CD226 CDC42EP3 CEBPZ CLP1 DDX19B DIS3 EXOSC1 EXOSC8 GLE1 NEDD4L NUP133 NXF1 SMC1A SMC3 SMC4 SPC24 TMEM171
Column: 2742.nxml--Gene; supp_E16-04-0244v1_mc-E16-04-0244-s03.xlsx-Analysis_of_nuclear_foci-GENE
Caption: 29 of 1047 mutants that accumulated poly(A)-RNA in the nucleus (Supplemental Figure S1 and **Table 1**)  Description and phenotypes associated with mutants that display poly(A)-RNA accumulation. ContinuedURA10ALR1BRL1BRR6CBF2CEP3CLP1CSL4DBP5DIS3ENP1GLE1IPL1LDB19MEX67MPS1MTR4NUP133NUP145NUP159PRP2PTA1RRP43RSP5SLI15SMC1SMC3SMC4SPC24SRM1/PRP20

Genes (19): AURKB CD226 CDC42EP3 CEBPZ CLP1 DDX19B DIS3 EXOSC1 EXOSC10 EXOSC8 GLE1 NEDD4L NUP133 NXF1 SMC1A SMC3 SMC4 SPC24 TMEM171
Column: supp_E16-04-0244v1_mc-E16-04-0244-s03.xlsx-mRNA_localization-Class_A_diffuse_dT_defect_-_foci_increased_proportion_of_mRNAs_in_nucleus_often_found_near_the_periphery_of_DAPi_stain
Caption: Supplemental Materials

Paper: PMC5007094
